Paper: PMC6138347
Source: Rummagene, which extracts columns of genes from supplementary tables. Genes are given as human symbols even where the study used another organism, and not in the table's order.

Column: tacs-21-1354915.nxml--Gene
Caption: fragments ranged from 200 to 300 bp. Primers used for RT-PCR are listed in **Table 1**  RT-PCR primer sequences of NSCsNestinPax6Notch1VIMCXCR4GFAPS100βMAP2TUBB3MBPMOGGAPDH
Genes (8): GAPDH, GFAP, CXCR4, MOG, VIM, MBP, MAP2, TUBB3
